Paper: PMC5485747
Gene lists read by software from the paper's tables and supplementary files (Rummagene). Names were converted to human gene symbols, whatever the organism studied; row order is not kept.

Column: 12885_2017_3413_MOESM10_ESM.xlsx-nofisher_GO-BP_csv-test_genes_in_set
Caption: = 4.92E-31. Among the other hallmark gene sets, we found increased representation (FDR < **10**)  Gene set enrichment with GO Biological Processes term. (XLSX 36 kb)
Genes (55): FXYD3, CDH1, CLDN7, TGFB1, LSR, CD70, BCL2A1, MST1R, CHST2, LPAR2, CEBPA, CLN3, PLOD1, ERBB3, ZEB1, TRIB2, ECH1, COL1A2, BCAR3, COL4A2, SPARC, COL6A3, GRB7, PMAIP1, SMURF2, MAP7, AKAP12, GFPT2, CD59, FBN1, AP1M2, ETS1, ALDH4A1, TCF4, TIMP1, CDS1, PLAUR, ELF3, SCNN1A, HRH1, GJA1, CREG1, FBXO5, SH2D3A, ALDH3A2, SERPINE1, FOXG1, EMP3, KCNMA1, PEA15, AQP3, JAG2, SLIT2, MMP14, AKT3

Column: 12885_2017_3413_MOESM10_ESM.xlsx-nofisher_GO-BP_csv-Unnamed_5
Caption: = 4.92E-31. Among the other hallmark gene sets, we found increased representation (FDR < **10**)  Gene set enrichment with GO Biological Processes term. (XLSX 36 kb)
Genes (56): TIMP1, TGFB1, PMP22, CLN3, PEA15, PTN, KCNMA1, MST1R, SERPINE1, SLIT2, CREG1, EXTL2, ELF3, ASS1, AKT3, PLAUR, PDLIM7, AQP3, CEBPA, CLPX, JAG2, HRH1, GJC1, GRB7, CHST2, CD70, PMAIP1, ECH1, TCF4, MEF2C, CCN1, GLS2, ZEB1, HOOK2, FOXG1, SCNN1A, CD59, LPAR2, DPYSL3, CDS1, MMP2, HEY1, MAP7, FBN1, HMOX1, GJA1, ETS1, CDH1, SLC22A4, FAAH, ERBB3, MPZL2, GEM, DSP, SPARC, COL1A1

Column: 12885_2017_3413_MOESM10_ESM.xlsx-nofisher_GO-BP_csv-Unnamed_6
Caption: = 4.92E-31. Among the other hallmark gene sets, we found increased representation (FDR < **10**)  Gene set enrichment with GO Biological Processes term. (XLSX 36 kb)
Genes (44): FAAH, EMP3, HOOK2, PMP22, FOXG1, TOB1, SLC27A2, COL1A2, GFPT2, CCN1, COL4A2, CDH1, LGALS1, EXTL2, CCN2, KCNMA1, TIMP1, CLPX, PMAIP1, LPAR2, LRP8, JAG2, ETS1, PTN, CLN3, PEA15, GJA1, ZEB1, MAP7, POSTN, BCAR3, CHST2, DPYSL3, COL1A1, NECTIN3, SLC22A4, SMURF2, CREG1, PLOD1, HRH1, TGFB1, ERBB3, ELF3, LSR

Column: 12885_2017_3413_MOESM10_ESM.xlsx-nofisher_GO-BP_csv-Unnamed_7
Caption: = 4.92E-31. Among the other hallmark gene sets, we found increased representation (FDR < **10**)  Gene set enrichment with GO Biological Processes term. (XLSX 36 kb)
Genes (41): MST1R, ST14, CD59, DSP, PDLIM7, PTPRF, SLIT2, COL1A2, GEM, SPARC, DAB2, PLOD1, ELF3, RAPGEFL1, LPAR2, TCF4, LGALS1, CLN3, FXYD3, ECH1, GJA1, PMAIP1, PEA15, GREM1, EMP3, ZEB1, COL4A2, GJC1, GLS2, ETS1, LOX, TRIM29, FBN2, LRP8, PMP22, TIMP1, MAPK13, SLC27A2, TGFB1, EXTL2, TRIB2

Column: 12885_2017_3413_MOESM10_ESM.xlsx-nofisher_GO-BP_csv-Unnamed_8
Caption: = 4.92E-31. Among the other hallmark gene sets, we found increased representation (FDR < **10**)  Gene set enrichment with GO Biological Processes term. (XLSX 36 kb)
Genes (31): ELF3, EMP3, LPAR2, SH2D3A, ETS1, PDLIM7, ZEB1, TGFB1, PTN, WNT5A, GRB7, PLOD1, FXYD3, FAAH, HEY1, FZD2, TRIB2, KRT15, SERPINE1, CD70, HMOX1, ERBB3, COL4A2, HOOK2, PEA15, KCNMA1, COL6A3, HRH1, EXTL2, TIMP1, GLS2

Column: 12885_2017_3413_MOESM10_ESM.xlsx-nofisher_GO-BP_csv-Unnamed_9
Caption: = 4.92E-31. Among the other hallmark gene sets, we found increased representation (FDR < **10**)  Gene set enrichment with GO Biological Processes term. (XLSX 36 kb)
Genes (28): LGALS1, MEF2C, PMAIP1, LRP8, ETS1, HOOK2, CDS1, SERPINE1, COL6A3, LOX, PEA15, FZD5, SULT1A1, SLC27A2, SLC22A4, TIMP1, TGFB1, HRH1, GJA1, PLAUR, TRIB2, MAPK13, OAS1, PLOD1, PMP22, ERBB3, CCN2, TRIM29

Column: 12885_2017_3413_MOESM10_ESM.xlsx-nofisher_GO-BP_csv-Unnamed_10
Caption: = 4.92E-31. Among the other hallmark gene sets, we found increased representation (FDR < **10**)  Gene set enrichment with GO Biological Processes term. (XLSX 36 kb)
Genes (27): DDR2, SCNN1A, SERPINE1, PDLIM7, TOB1, TIMP1, CCN1, TGFB1, PMP22, PEA15, LOX, PLOD1, LPAR2, SLIT2, SULT1A1, ZEB1, HEY1, DSP, JAG2, MST1R, DPYSL3, GJC1, TCF4, MMP14, CREG1, PMAIP1, LRP8

Column: 12885_2017_3413_MOESM10_ESM.xlsx-nofisher_GO-BP_csv-Unnamed_11
Caption: = 4.92E-31. Among the other hallmark gene sets, we found increased representation (FDR < **10**)  Gene set enrichment with GO Biological Processes term. (XLSX 36 kb)
Genes (19): LOX, DSP, PDLIM7, MMP2, MST1R, PTN, CCN2, SERPINE1, DPYSL3, TOB1, SH2D3A, PEA15, LSR, SPARC, TGFB1, SLIT2, SMURF2, PMAIP1, ELF3

Column: 12885_2017_3413_MOESM10_ESM.xlsx-nofisher_GO-BP_csv-Unnamed_12
Caption: = 4.92E-31. Among the other hallmark gene sets, we found increased representation (FDR < **10**)  Gene set enrichment with GO Biological Processes term. (XLSX 36 kb)
Genes (19): PEA15, TRIM29, TCF4, ETS1, SLIT2, PTN, TGFB1, MMP14, SMURF2, PTPRF, MAP7, ELF3, RAPGEFL1, SCNN1A, DSP, TIMP1, ERBB3, ZEB1, DPYSL3

Column: 12885_2017_3413_MOESM10_ESM.xlsx-nofisher_GO-BP_csv-Unnamed_13
Caption: = 4.92E-31. Among the other hallmark gene sets, we found increased representation (FDR < **10**)  Gene set enrichment with GO Biological Processes term. (XLSX 36 kb)
Genes (16): SPOCK1, RAPGEFL1, MCAM, TGFB1, ZEB1, ELF3, SCNN1A, TOB1, SLC22A4, SLIT2, ETS1, DSP, FBN1, MMP2, ST14, GEM

Column: 12885_2017_3413_MOESM10_ESM.xlsx-nofisher_GO-BP_csv-Unnamed_14
Caption: = 4.92E-31. Among the other hallmark gene sets, we found increased representation (FDR < **10**)  Gene set enrichment with GO Biological Processes term. (XLSX 36 kb)
Genes (15): SPOCK1, GJA1, TGFB1, ZEB1, MPZL2, ETS1, TIMP1, TRIB2, FBN1, ELF3, SLC22A4, FOXG1, SMURF2, TCF4, SLC22A5

Column: 12885_2017_3413_MOESM10_ESM.xlsx-nofisher_GO-BP_csv-Unnamed_15
Caption: = 4.92E-31. Among the other hallmark gene sets, we found increased representation (FDR < **10**)  Gene set enrichment with GO Biological Processes term. (XLSX 36 kb)
Genes (12): ST14, TOB1, TRIM29, SLC22A5, ETS1, FOXG1, HEY1, TGFB1, TIMP1, FBN1, GNG11, SLIT2

Column: 12885_2017_3413_MOESM10_ESM.xlsx-nofisher_GO-BP_csv-Unnamed_16
Caption: = 4.92E-31. Among the other hallmark gene sets, we found increased representation (FDR < **10**)  Gene set enrichment with GO Biological Processes term. (XLSX 36 kb)
Genes (9): TGFB1, GREM1, FBN2, JAG2, GRB7, FBN1, TIMP1, TRIB2, ZEB1

Column: 12885_2017_3413_MOESM10_ESM.xlsx-nofisher_GO-BP_csv-Unnamed_17
Caption: = 4.92E-31. Among the other hallmark gene sets, we found increased representation (FDR < **10**)  Gene set enrichment with GO Biological Processes term. (XLSX 36 kb)
Genes (6): WNT5A, FOXG1, TIMP1, KRT15, HEY1, HMOX1

Column: 12885_2017_3413_MOESM10_ESM.xlsx-nofisher_GO-BP_csv-Unnamed_18
Caption: = 4.92E-31. Among the other hallmark gene sets, we found increased representation (FDR < **10**)  Gene set enrichment with GO Biological Processes term. (XLSX 36 kb)
Genes (6): FZD2, LSR, GREM1, TRIB2, HRH1, JAG2

Column: 12885_2017_3413_MOESM10_ESM.xlsx-nofisher_GO-BP_csv-Unnamed_19
Caption: = 4.92E-31. Among the other hallmark gene sets, we found increased representation (FDR < **10**)  Gene set enrichment with GO Biological Processes term. (XLSX 36 kb)
Genes (5): LGALS1, HEY1, KRT15, FZD5, MEF2C

Column: 12885_2017_3413_MOESM10_ESM.xlsx-nofisher_GO-BP_csv-Unnamed_20
Caption: = 4.92E-31. Among the other hallmark gene sets, we found increased representation (FDR < **10**)  Gene set enrichment with GO Biological Processes term. (XLSX 36 kb)
Genes (5): JAG2, LSR, PLOD1, LPAR2, GREM1

Column: 12885_2017_3413_MOESM10_ESM.xlsx-nofisher_GO-BP_csv-Unnamed_21
Caption: = 4.92E-31. Among the other hallmark gene sets, we found increased representation (FDR < **10**)  Gene set enrichment with GO Biological Processes term. (XLSX 36 kb)
Genes (5): LRP8, KRT15, HEY1, POSTN, MEF2C

Column: 12885_2017_3413_MOESM10_ESM.xlsx-nofisher_GO-BP_csv-Unnamed_22
Caption: = 4.92E-31. Among the other hallmark gene sets, we found increased representation (FDR < **10**)  Gene set enrichment with GO Biological Processes term. (XLSX 36 kb)
Genes (5): PLOD1, JAG2, SLIT2, MAPK13, LSR

Column: 12885_2017_3413_MOESM10_ESM.xlsx-nofisher_GO-BP_csv-Unnamed_23
Caption: = 4.92E-31. Among the other hallmark gene sets, we found increased representation (FDR < **10**)  Gene set enrichment with GO Biological Processes term. (XLSX 36 kb)
Genes (5): KRT15, MST1R, PMP22, MEF2C, SPARC

Column: 12885_2017_3413_MOESM10_ESM.xlsx-nofisher_GO-BP_csv-Unnamed_24
Caption: = 4.92E-31. Among the other hallmark gene sets, we found increased representation (FDR < **10**)  Gene set enrichment with GO Biological Processes term. (XLSX 36 kb)
Genes (5): PCOLCE, PMAIP1, POSTN, TGFB1, LSR

Column: 12885_2017_3413_MOESM14_ESM.xlsx-c1orf116_module_genes-Gene
Caption: co-expressed genes and showed that C1orf116 clustered with other epithelial genes including CDH1, LSR, S100A**14**  C1orf116 module genes obtained from Weighted Gene Co-expression analysis. (XLSX 42 kb)
Genes (37): CLDN7, S100A14, CLN3, RAB25, SMURF2, ZEB2, SH2D3A, CDS1, LSR, CEBPA, GRB7, SPINT1, PRSS8, MPZL2, MAP7, ST14, CD59, VAMP8, CDH1, COL6A1, CCN2, EPB41L3, CXCL3, CXADR, AP1M2, COL5A1, SLC2A9, SCNN1A, LLGL2, EPB41L4B, CCN1, NCAM1, TOB1, MAPK13, MST1R, FERMT2, STAP2

Column: 12885_2017_3413_MOESM8_ESM.xlsx-200genes-Gene
Caption: methods. This was used to generate a final integrated ranked gene list (Additional file **8**)  Gene ranks – fold change and significance based. (XLSX 1503 kb)
Genes (200): GFPT2, JAG2, ANTXR1, TRIM29, SULT1A1, TWF2, CHMP7, MEF2C, JUP, RAB25, SLC22A4, C1orf116, COL6A3, PEA15, GNG11, EXTL2, SMURF2, CDS1, PKP2, POSTN, HAS2, CLPX, HRH1, PIMREG, FAP, TRIM26, ELF3, CCN1, KDELR3, SRPX, PDLIM7, MMP2, FXYD3, VCAN, VIM, ITM2C, SH2D3A, LRP8, ERBB3, FJX1, EPB41L4B, PMAIP1, RHOQ, CREG1, COL5A1, DHRS1, PTPRF, CASK, WNT5A, PCOLCE, RAPGEFL1, ZEB2, SLC25A37, COL4A2, ACSF2, MOXD1, TMEM158, SPINT1, DSP, CHST2, NAV1, LPAR2, SPOCK1, CDH2, LSR, PLXNB1, AKAP12, HMOX1, NECTIN3, HEY1, MMP28, PPL, HSD17B8, SNAPC1, SERPINE1, EPB41L3, LRBA, PMP22, SPARC, BCAR3, FBXO5, SLC35D2, SCNN1A, DPYSL3, MYO5C, SLIT2, MCAM, ECH1, AQP3, MMP14, EDIL3, PLAUR, MAP7, COL6A1, LRRC1, TRIB2, TSPAN5, ORAI2, CELSR2, TUBA1A, GJC1, WWC1, CD70, FOXG1, ASS1, CCN2, STAP2, GLT8D2, DAB2, SERPINE2, KIRREL1, BCL2A1, JAM3, TIMP1, GREM1, OAS1, LHFPL6, ERMP1, DAAM1, FERMT2, TCF4, ST14, GLS2, PLOD1, CDH1, ZEB1, ABCA12, FBN2, MTUS1, ALDH4A1, RECK, DDR1, FAAH, DTX4, MBNL3, SLC2A9, CHN1, SLC27A2, SLC27A3, RGL1, KCNMA1, CXCL3, AP1G2, AP1M2, GJA1, DDR2, MLLT11, COL1A1, GEM, NMNAT2, MST1R, IL1RN, RASA3, GRB7, CEP170, ETS1, FZD2, PATJ, MAP1B, PSIP1, PTN, HJURP, CD59, CD320, LGALS1, TIMP2, ALDH3A2, KRT15, EPS8L2, CEBPA, S100A14, SHCBP1, FZD5, LIMK2, CXADR, TGFB1, EML1, CLMN, NCAM1, CDH11, HOOK2, AKT3, TOB1, SLC22A5, PPFIBP2, MAPK13, EMP3, FBN1, CTSD, LLGL2, COL1A2, VAMP8, CLDN7, MPZL2, LOX, PRSS8, PCOLCE2, ENO2, RBMS3, CLN3

Column: 12885_2017_3413_MOESM11_ESM.xlsx-common_genes_groger_csv-common_genes
Caption: Groger et al. [27]. We found 43 common genes from their study (Additional file **11**)  Common genes with Groger et al. study and 200 DE genes. (XLSX 32 kb)
Genes (43): LSR, CCN2, MMP2, CDH11, FBN1, COL6A3, CDH1, MAP1B, MPZL2, EMP3, SLC22A4, HAS2, COL5A1, PLXNB1, RECK, COL1A1, COL6A1, JUP, ZEB1, PRSS8, LOX, TMEM158, SPINT1, ELF3, MAP7, MTUS1, VIM, TUBA1A, SERPINE1, CDS1, CDH2, KRT15, FXYD3, PPL, VCAN, PKP2, SERPINE2, SLC27A2, EML1, WNT5A, PMP22, CXADR, SPOCK1
